Paper: PMC6338385
Gene lists read by software from the paper's tables and supplementary files (Rummagene). Names were converted to human gene symbols, whatever the organism studied; row order is not kept.

Column: ppat.1007505.s009.xlsx-Sheet1-ENSEMBL
Caption: lists of upregulated genes with corresponding log ratios can be found in S2 and **S3**  Complete list of upregulated genes in LVEC2 RNAseq with corresponding log ratios.(XLSX)  Click here for additional data file
Genes (801): TRIM26 CWF19L2 IFRD1 IRF7 IFIT1 PANK2 RAB27A TMEM209 DNAJA4 SACK1D SLC1A5 GSR TPX2 XRCC4 TUBA1B NUP43 GMCL1 C5orf34 CENPW CDC20 YY1AP1 CLSPN GLA NMI TFDP1 DIAPH3 NCAPD2 KAT2B PSMC3IP PARP9 PHACTR4 FEN1 PIP5K1A WBP11 UBE2T MIS18A CENPQ HELLS HJURP CTDSPL2 PEG10 APOBEC3B ADAR MKI67 NDC80 RSAD2 SMCHD1 TDRD7 CEP70 ELF1 MSH2 MYBL1 TK1 GTF2A1 OBI1 MCM2 ATP2B1 RAD51 DGCR8 AHCTF1 GINS3 UNKL TROAP HMGB2 MAK16 CEBPZ HAUS2 KNL1 TYMS QNG1 TRIP13 INTS7 EXOG CHEK1 SLF1 TTPAL CDKN2C BRI3BP SFR1 HS2ST1 TRMT11 TXNDC12 DCP2 DUT CENPA RBBP7 NFKBIB IFI27 CKB HSPA4L ZNF655 BST2 TMPO RAD1 PHF19 CEP57 NASP IMPA1 SPAG1 NUDT15 PSIP1 MALT1 SMC3 SOWAHC ERBIN PSMB9 DLGAP5 MICA CLASP2 ORC3 REEP4 METTL4 C2orf69 GINS1 OAS1 FMR1 CDC7 CKS2 CGAS ESCO2 CDK2 NUP160 SKA3 GLMN FOXM1 DEK TFRC EMP2 RAD51AP1 XAF1 NCAPG SLC7A5 APOL1 PATL1 DNAJC9 OSMR RAD54L PRIM2 DCLRE1A EED TPMT ERLIN1 RAD21 SYNJ1 CDC5L PEDS1-UBE2V1 CEP162 SNRNP25 NEIL3 CKS1B SHLD3 CKAP5 GOT1 ITGB3BP MYO19 UPF3B TIMELESS DCLRE1B SP110 LAMP3 SAP130 MTFR2 LY6E CHRNA5 SIRT1 PCLAF RMI1 FAF1 CMPK2 NUP205 CREM SASS6 MX1 ELK1 POLQ PHIP MIMS1 ASF1B KLF2 TENT4B ZFP36 PIGA TUBA1C L2HGDH HEXIM1 BORA GJC1 SAMD9L PTGES3 NHERF1 GXYLT1 SNRNP48 HOXA1 NSD2 SOAT1 TLE4 RFXAP RNF145 PBK BAZ1A GMPS RAD18 CDC25B KPNB1 LIN52 GAS2L3 CCDC134 TMEM38B NUF2 KIF20B SMC4 TTI1 TAP1 SLC25A28 CCDC15 SLC1A4 FANCM PPIH IDH3A PBX3 FNIP1 HSPA1B HMCES MCM7 SHMT1 CBX5 RPRD1B EIF2AK2 POLE CMTR1 EXOSC8 RTTN LSM11 BRD2 CEP76 OASL KNSTRN PLK1 PLEKHA4 GPR137C PRKDC ADIPOR2 ABHD3 CDC45 FANCD2 PRIM1 PSMG1 MCM8 KIF23 CACYBP GCH1 GSTCD ANP32E TUBG1 HAT1 PSAT1 MCM4 TOE1 DHCR24 ASRGL1 CCP110 EPSTI1 DARS2 NUP58 IFITM1 LAP3 NEDD1 RIF1 FAAP24 PARP14 ATL2 CSF3 FKBPL IFIT5 FBXO45 KIF15 INSIG1 NCAPH2 SHCBP1 RAD54B MRE11 MICB MTRF1 TXNDC16 MOAP1 CDT1 CEP97 ORC6 SLC25A19 FOXRED2 TOP2A HPSE CWC22 CIP2A RPL39L ZWINT HSP90AA1 POLR2D SLC25A25 ECT2 NR1D1 CHAF1B ZNF367 CENPE NUP188 MIS12 APOL6 IFIH1 LIN9 ATXN7 SLC25A40 HELZ2 TOP3A DCK PTTG1 IFI44 MCM6 DSN1 SUV39H2 ADAMTS4 POLE2 TSC22D3 SKA2 FANCB SECTM1 NIF3L1 CCSAP IFIT2 EML4 G2E3 DSCC1 STAT2 TOR3A RHEBL1 CDCA2 SLC43A3 CDKN2D TACC3 CENPM BRCA1 HERC6 UBA2 PDXP TIPIN RIGI GPN3 GGCT IQGAP3 ZGRF1 CEP55 ANLN CCNB1 CSRNP1 OAS2 GPBP1 ACBD7 CHD1 NET1 NUSAP1 MRPS18C CHEK2 BCL2L12 SCML1 C4orf46 KIFC1 TOPBP1 PSME2 KIF22 IMMP1L SNRPA1 SKA1 NRGN MCM3 SLBP SCAF4 TXLNG STIM2 LGALS3BP CDKN3 RPP25 CEBPD CEP85 YAP1 MOSMO CDC6 FIRRM ISG20 TCF19 PRIMPOL ASNS TTK LGALS9 GEN1 ERCC6L BRIX1 LIN54 AUNIP TUBA4A DDIT3 C18orf54 ULBP3 ARL6IP6 RBL1 PLSCR1 GTPBP1 ZNF473 DYRK1A DNAJA1 HASPIN BLM MIS18BP1 COQ10A DCAF1 BUB1B IL1B LMNB1 ZCCHC8 NT5C3A SLFN11 TFAM IFI6 HMGN2 ING2 SPAG5 RBM15 MDC1 CDK5RAP2 PHTF2 CCNB2 CDCA4 KIF21A ATAD2 RPA1 AIFM2 HSPA1A IFI44L EDRF1 DONSON DEPDC1B DIAPH1 C8orf88 PSRC1 ESPL1 TMEM97 ARG2 MRPS6 KNTC1 TRAIP SPAG9 SPC24 SELENOI DDX60L USP1 DHRS11 H2AZ1 MTHFD2 CENPN AURKA BRD8 NR4A1 C11orf96 EZR TMSB15A TAF5 DCAF16 RDH10 PPAT RCAN1 LDLR PLAAT4 CDCA5 SLC25A33 GLE1 CHUK HSPE1 CCNE2 RPAP3 EPB41L2 CMC2 CENPF EPOP RFWD3 KIF11 ETV4 PPIL3 POLR2A RAB38 CEP78 CCHCR1 KDM6A EXOSC9 PLK4 DDIAS IFT25 RUMY2 TRIM25 NFATC3 CENPI SLC7A1 GINS4 PRPF4 HNRNPA2B1 FOXN2 FAM111A NCAPH TUBB4B FAM8A1 CCNF ARL13B PARP2 BTG3 SPC25 KIF20A HPRT1 E2F8 PRPS2 SMC2 POLA2 ATF3 HIRIP3 CHAC1 CENPO PRC1 INCENP NXT1 DBF4 SUPT16H USP18 CXCL2 NR2C2AP CCDC34 ARHGAP19 CNTROB MASTL DDX46 MND1 DEPDC1 GPATCH11 PHF8 IFI30 SAMHD1 NSD3 CENPU RRM1 MGME1 SFT2D1 SGO1 POLE3 STIL PCNA CKAP2L FBXO5 B4GALT5 ARL6IP1 UHRF1 HMMR ACAT2 DYNLL2 KIF4A NUP155 RPA3 CCL5 GCHFR CDCA8 XPO1 RB1 MCM10 GBP1 NEK2 CENPL CDCA7 LSM3 NUP98 HAUS3 ST20-MTHFS NEU1 SGO2 WDR76 AURKB IFI35 SNX16 HSPA14 E2F1 EBP POGLUT3 ISG15 HMOX1 IFIT3 LATS1 OAS3 XRCC2 UBE2S TTF2 CEP295 PCGF6 USP11 CTSV USP37 FANCG CCNA2 NEMP1 WTAP GPRIN1 ECM1 SIN3A TMEM170A HSPH1 TRMT6 FOXJ2 ZNF331 DDX60 HACD2 POLA1 KIF18B PABIR2 SFXN1 FAM76B NAA16 KIF18A RRM2 TAP2 MTHFS CCDC138 CXCL10 RPA2 UBR7 PARPBP CBFB ATP6V1C1 CPAP MAD2L1 FOXRED1 KPNA2 ERVK3-1 ABI2 RECQL4 CHKA RNASEH2A RUSC1 NDC1 LRR1 RFC1 ORC1 TRIM14 RAPGEF6 FANCL FAM111B PARP10 CERS6 TRIM59 APAF1 DTX3L CDCA3 PIM2 ANKHD1 GTSE1 KLHL15 FIGNL1 CHAC2 RACGAP1 DNMT1 LARP1B WRAP53 CXCL11 DHFR UCHL5 RFC4 SPDL1 GMNN CKAP2 YARS1 MCM5 ACYP1 KIF2C DNAJB1 VRK1 MED30 LYSET HLA-F TEX30 NUP35 PIMREG NHLRC3 SAPCD2 CDC25C HDIP1 ING3 HIVEP2 RMI2 FAM89A RUMY3 NR1D2 RAP2C INIP ZNF85 CASP8AP2 WDHD1 MZT1 NOCT VCPKMT PPP3R1 VAMP1 PARP1 GINS2 CENPH TRANK1 JMJD6 WEE1 DNA2 TUBD1 CHAF1A TNFRSF1B KIF14 ARHGAP11A NR4A2 RBBP8 EID3 IRF9 STRIP2 MSH6 HPS5 CASP8 NFATC2IP POC1A SENP1 CCDC117 CDC25A DTL BRIP1 IDI1 NCAPG2 GPSM2 BIRC5 PNPT1 EXOSC2 CEP57L1 RNF213 HAUS8 SLC39A14 OSBPL11 SLC5A3 EDEM1 TMEM106C SMC5 CCDC77 EGR1 STMN1 NUP107 MELK SAMD9 SUZ12 DHRS13 MYBL2 ATF1 ZNF138 NECAP1 NCAPD3 CENPK SUV39H1 PRPF38A UBE2C OIP5 PIGX KLHL8 CISD2 RFC5 ABCB6 C9orf40 EXO1 UBE2L6 HSPD1 FANCI MAGEF1 CCNE1 ATAD5 CDK1 HERC5 RFC3 NIPA1 EZH2 STAT1 RNF138 POLD3 H2AX RUBCN DENND6A NFKB2 ZWILCH CRY1 NUP50 ASPM ILRUN CEP152 ZNF670 LPCAT3 PRR11 CWF19L1 RCOR1 NXT2 RFC2 BUB1

Column: ppat.1007505.s009.xlsx-Sheet1-Name
Genes (802): PARP14 IFIT1 CEBPZ SPAG1 GCH1 CKAP2 RFC1 IMMP1L FIGNL1 KIF18A CCDC134 PIGX UBE2S PPIH OAS2 POLA1 RDH10 PPP3R1 GLA NHERF1 SHCBP1 ZNF85 HMCES ASF1B PLAAT4 XAF1 DEPDC1B MYBL1 IFI6 CDCA3 HELZ2 HPS5 FAM8A1 SGO1 TMSB15A MKI67 AHCTF1 GPSM2 KNSTRN HNRNPA2B1 GEN1 NUP155 GGCT FAM111A ABHD3 SUV39H1 SGO2 TUBA1B CDCA2 TRIM26 DCLRE1A SLC25A33 CEP70 ERLIN1 OSMR HJURP PRPF38A SACK1D EBP CDK1 SUPT16H C2orf69 ABCB6 MOAP1 TPX2 ZNF670 DHRS11 CHKA SMC3 MYBL2 CCSAP CKAP2L RFC5 BIRC5 ZFP36 GMNN RB1 FOXJ2 LIN9 CDC6 YAP1 CTSV NIF3L1 INIP CSF3 EML4 RRM1 ZGRF1 RAD54B ATL2 GPBP1 RAD51AP1 ESCO2 ITGB3BP ADAR PABIR2 BAZ1A POLQ BRD8 STAT1 RAD21 GXYLT1 RAD51 HDIP1 TMEM170A PHTF2 REEP4 TK1 NDC1 RECQL4 TENT4B TACC3 KIF20B DNAJC9 FMR1 PRPF4 ANLN SNRPA1 EPB41L2 PCNA ATXN7 CHEK2 CNTROB CREM GMPS CEP162 DUT TUBG1 MTHFS HPSE RFC3 SFXN1 ATF3 FAF1 SLC5A3 RBBP7 TOP2A CHAF1A SOWAHC CXCL10 POLR2D CCNB2 ATF1 SLC1A5 FIRRM CCNB1 DDX60L ASPM ISG15 NET1 KIF14 SFT2D1 NR1D1 ANP32E NIPA1 SLFN11 CENPU FANCG TRIM14 PRIM1 HIVEP2 CCNE1 DNAJA4 RPL39L RIF1 DCAF1 RNF138 GTPBP1 BLM TFAM MAD2L1 VRK1 NEK2 CDC20 KLHL8 ECM1 RBBP8 UBE2T BUB1B TXNDC16 SLC25A28 CPAP MASTL NR2C2AP SLC7A5 PARP1 NUP188 PPIL3 BST2 SLC25A40 GPN3 H2AZ1 MELK MYO19 NUP50 NCAPG LIN54 LSM3 PEG10 ING2 IFRD1 KIF23 XRCC2 SCML1 ST20-MTHFS ATP2B1 CCNF POLD3 GINS4 C5orf34 TRIP13 PBX3 LYSET KPNA2 DIAPH3 CBFB DNA2 PCGF6 CDCA8 HAUS3 TCF19 TIPIN PRIM2 PSME2 RHEBL1 SIRT1 SASS6 KIF2C CXCL2 INSIG1 IFI27 SPC24 PRR11 AURKB EZH2 RBL1 TFDP1 HMOX1 CCDC77 SIN3A GTF2A1 ARHGAP19 MED30 ARG2 CENPH SFR1 C4orf46 NR4A2 ZNF367 MZT1 CKS1B FANCI WRAP53 LATS1 UPF3B C18orf54 ARL6IP1 WDR76 METTL4 FOXM1 CCDC138 POLE2 KNL1 DDX60 FAM89A LY6E DNAJA1 MTFR2 CHAC2 ASRGL1 ATAD5 TMEM97 DNAJB1 TPMT CEP152 LAMP3 CEP55 IFIH1 FAM76B DDX46 EXOG RUMY2 DHFR HAT1 SAPCD2 SMC4 PLK4 CKS2 CEP57 RAP2C SYNJ1 NUP98 GSTCD NR1D2 NUSAP1 ZWINT SAP130 DCAF16 TMEM38B UHRF1 C9orf40 RPA1 APOBEC3B SLC43A3 JMJD6 RIGI ZWILCH RMI2 MCM7 APAF1 SELENOI CENPM HSPA1A EPOP RFC4 CASP8AP2 SKA2 ARHGAP11A NUP107 KIF15 ZNF473 XRCC4 CHRNA5 RAD1 ZNF655 NCAPD2 SPAG9 UNKL PIGA CDCA4 CDC25C FKBPL SKA3 HSPA14 ULBP3 CENPN PRKDC CDKN2C ECT2 DENND6A KIF11 LIN52 KIF22 PSIP1 EMP2 CDT1 SPDL1 TROAP RNF213 CWC22 IRF7 SLBP PARPBP CENPI RPAP3 CEP97 CDC25A CENPO DSN1 GBP1 CENPQ MCM4 IDH3A RFXAP POLA2 AUNIP MIS18A PANK2 PSMG1 MIMS1 STMN1 DYRK1A ANKHD1 PATL1 SNX16 APOL6 SLC39A14 PLSCR1 HERC6 WTAP CENPK RUMY3 CHAC1 SENP1 RFWD3 CDC5L SAMD9L ZNF138 NUP35 MAGEF1 GPATCH11 RAB38 IFI35 NEDD1 NUP205 NR4A1 LSM11 USP11 USP18 SPAG5 NFKB2 EED PHACTR4 PHF8 SMCHD1 DBF4 DYNLL2 HACD2 PIP5K1A EZR IFI44 DDIT3 BRCA1 TAF5 CENPW OIP5 LPCAT3 EXOSC2 HSP90AA1 E2F1 UBE2L6 GINS2 DNMT1 KNTC1 E2F8 CHEK1 AURKA KDM6A ADIPOR2 RCAN1 CDK2 NSD3 CSRNP1 TXNDC12 ATP6V1C1 MIS12 ABI2 MSH2 SHLD3 DHCR24 TDRD7 CCNE2 PLEKHA4 NFATC3 RFC2 NCAPH2 SUV39H2 HSPH1 MCM6 KIFC1 PARP9 FAM111B TOE1 HEXIM1 OAS3 TXLNG PSAT1 DEK CBX5 TYMS FANCM TEX30 SAMD9 AIFM2 TMEM209 SKA1 OBI1 BRIP1 POLE POC1A PPAT NUP58 QNG1 GMCL1 MND1 TLE4 BRIX1 CGAS HSPD1 TRANK1 NMI UBR7 TRIM59 EPSTI1 GINS3 SNRNP48 EIF2AK2 NFKBIB IMPA1 CDCA7 TAP1 KIF4A LAP3 SECTM1 RUSC1 CCDC15 EGR1 UCHL5 ACAT2 PDXP MGME1 HIRIP3 BORA SOD2 CTDSPL2 GLMN NOCT HOXA1 NXT2 KIF21A HMMR LMNB1 EXOSC8 GTSE1 TTPAL NAA16 SPC25 CEP76 FOXRED1 OSBPL11 SNRNP25 PRPS2 MSH6 CENPL HAUS8 LGALS3BP CKAP5 SHMT1 MRPS6 ELK1 DCP2 ERBIN SLC1A4 L2HGDH LGALS9 CEP57L1 ACYP1 NSD2 DCK TOR3A PARP10 XPO1 HLA-F DONSON LRR1 DDIAS CDC25B TSC22D3 H2AX MCM8 YY1AP1 POGLUT3 TTF2 IQGAP3 VAMP1 ACBD7 RRM2 ASNS RPP25 IFI44L IFIT3 ESPL1 NXT1 G2E3 ZNF331 NEU1 PTTG1 VCPKMT NASP CCNA2 SP110 CENPF MRE11 TIMELESS MCM2 MOSMO SLC7A1 RCOR1 DGCR8 FNIP1 PTGES3 RMI1 SMC2 PIM2 UBA2 ILRUN USP1 DSCC1 BUB1 KLF2 NEMP1 IFT25 IFITM1 SCAF4 CEBPD MRPS18C TUBA1C PARP2 NUF2 IL1B NUDT15 ELF1 UBE2C CMPK2 CXCL11 GLE1 RAB27A CENPE POLR2A KPNB1 IRF9 B4GALT5 PCLAF MCM10 WEE1 USP37 EDEM1 HS2ST1 IFI30 POLE3 EDRF1 MALT1 ETV4 FBXO5 MAK16 CDCA5 OAS1 GOT1 MTRF1 CMTR1 INCENP TRIM25 HAUS2 HSPA4L NFATC2IP FBXO45 PRC1 HMGB2 MCM3 RACGAP1 NEIL3 FANCL PLK1 ERVK3-1 CEP295 C11orf96 CHD1 GINS1 SLF1 PHIP CERS6 BCL2L12 HSPE1 CCDC34 PNPT1 TTK NT5C3A CCL5 BRD2 ZCCHC8 ISG20 COQ10A TOPBP1 BTG3 IFIT5 RBM15 CDC7 ARL13B TRMT6 INTS7 NHLRC3 FEN1 GPRIN1 CHAF1B PEDS1-UBE2V1 HERC5 DTL CDKN3 DARS2 PSMC3IP FANCB DCLRE1B ARL6IP6 CIP2A RPA2 CDKN2D DIAPH1 TRAIP SLC25A25 NRGN MDC1 YARS1 SOAT1 WBP11 RAPGEF6 RPA3 TRMT11 PSRC1 SAMHD1 MICB HPRT1 GCHFR CLASP2 PHF19 HASPIN TUBA4A ORC3 GSR FOXN2 STAT2 NUP160 ING3 TUBB4B TFRC CCP110 GPR137C PSMB9 C8orf88 KIF18B PRIMPOL IDI1 SMC5 HELLS CACYBP WDHD1 RUBCN TUBD1 NCAPG2 RAD54L FANCD2 EXOSC9 STIM2 PBK FOXRED2 NCAPH TOP3A CKB MICA MX1 ATAD2 TMEM106C SUZ12 IFIT2 RPRD1B RTTN CHUK CWF19L1 CLSPN TAP2 HMGN2 CDK5RAP2 TTI1 KLHL15 DEPDC1 OASL MTHFD2 RSAD2 STIL KAT2B LDLR CASP8 TMPO EXO1 FAAP24 ORC6 NCAPD3 CDC45 GAS2L3 CRY1 LARP1B NUP43 DHRS13 MIS18BP1 RNF145 SLC25A19 APOL1 HSPA1B DLGAP5 RAD18 CISD2 PIMREG ADAMTS4 CENPA TNFRSF1B GJC1 CCDC117 BRI3BP MCM5 EID3 CEP78 DTX3L CEP85 ORC1 CCHCR1 NDC80 KIF20A CMC2 ERCC6L STRIP2 NECAP1 RNASEH2A CWF19L2

Column: ppat.1007505.s008.xlsx-Sheet1-ENSEMBL
Caption: The complete lists of upregulated genes with corresponding log ratios can be found in **S2**  Complete list of upregulated genes in RPTE1 RNAseq with corresponding log ratios.(XLSX)  Click here for additional data file
Genes (645): MRE11 LRR1 BUB1 CSRNP1 DTL NUDT1 GSTCD CEP57L1 ARL13B DLGAP5 CEP57 ZWILCH CDC20 MPHOSPH9 HMMR AURKA C9orf40 SLC25A10 DCK CCP110 ABHD10 NEMP2 E2F1 CBR3 ARHGAP11A CDKN3 ID3 GINS3 GGCT HMGXB4 MCM4 HSPA14 SKA3 EME1 PKN3 S100PBP RAB23 GINS2 NUP62CL PBK MCM6 PUSL1 WDR53 UBE2C SHCBP1 APOBEC3B SLC1A4 NXT1 TELO2 PKMYT1 HMGB2 ITGB3BP ESCO2 HMGN5 COCH CACYBP DCAF16 SNRPA1 TOP2A SMC4 AUNIP LRRCC1 AS3MT SRSF2 KIF2C TCOF1 ALYREF DYNC2I2 SMC2 PPCDC RFC4 CHEK2 TTK RANBP1 GMPPB ANLN TRIP13 RMI1 USP37 CENPX DDIAS SNX16 ASPM NRM DNAJC9 CKAP2L E2F8 BUB1B MIS18A CCNA2 TAF9B NUP155 EXO1 DCAF15 ACYP1 SERTAD4 BRIX1 FIRRM IQGAP3 TMEM97 CRABP2 ZWINT ERLIN1 NID1 TOPBP1 E2F7 HAUS3 TUBB2A ABHD3 DCLRE1A REEP4 SPC25 DSN1 DCLRE1B MAD2L1 CERS6 TMEM38B MGME1 NCAPG SLF1 NCAPD2 RASEF DOLPP1 HSPH1 TUBB MSH6 CEP55 DBR1 LIN9 UNG RFC2 CDCA8 KIF14 HAUS1 CENPH TMSB15A PRIMPOL BCL2L12 APAF1 GJC1 SMC1A NEDD1 KIF20A HAUS2 POP7 NUP205 TAF5L ACD PPP3R1 RRM1 HPF1 OIP5 CCDC85B H2AX IPO9 IFT25 NICOL1 SANBR PRKDC RPL39L CPAP METTL4 XPO1 PBX3 EXOSC8 DCPS GMPS ERCC6L MYBL2 DSCC1 FBXO5 SNRNP25 SLC2A4RG FADS1 C4orf46 XRCC2 MIS18BP1 PRC1 FAM111B BIRC5 UBE2S PTTG1 NUF2 PRR11 FEN1 LMF2 RHBDD3 NUP188 TUBG1 MCM3 C8orf88 NUP210 RAD54L KIF11 STMN1 RELB CDC7 GPSM2 IGFLR1 CCNB2 CENPM SLBP PHLDA2 CCDC88A ACAT2 SNRPD1 GDAP1 MND1 RNF138 CDCA4 PHGDH BRCA1 MCM10 ORC6 TIFA DDX11 KNSTRN YWHAH CENPF NCAPH CDC45 WDR76 CSF2 DGCR8 LMNB1 PDF RAD51AP1 SUV39H1 GTSE1 CSRP2 MSH2 PCLAF CHAC2 TCF19 CBX1 PXMP2 BORA POLD3 CASP8AP2 SASS6 LRP8 OAS3 TIPIN KIF22 PRIM1 RPA3 CEP85 SKA1 SKA2 LRRC45 CENPO GPD2 CDCA5 SFR1 LDLR TUBB4B SCARA3 PHF19 UHRF1 MZT1 NEMP1 RPA2 PSIP1 SUV39H2 DHFR MNS1 RUMY1 MAD2L2 POLR3K PAGR1 CSE1L POLE3 RFC3 NPAT CDC6 BUD13 RAD1 CDCA7 NET1 CDCA7L SIVA1 CCDC138 CDK5RAP2 ARHGAP19 NUP107 FAM111A PMAIP1 TREX1 MCMBP CTSV FIGNL1 CCNF TMPO ARRB2 PHTF2 CCNB1 GINS4 LMNB2 UBE2T TUBGCP3 SRRT CCHCR1 FANCL RAVER1 PPIH LIN54 SMCHD1 RRM2 CDCA3 SPC24 CDK1 THOC1 SKP2 KIF4A SAP30 UMPS NCAPD3 GPAA1 GPRIN1 POLA1 AMN1 EXOC6 SPINDOC NDC1 HPRT1 POLA2 TMEM160 TRAF2 PSMC3IP GMNN UNK DVL2 CMC2 ANP32E UCK1 CENPK SLC25A19 CDT1 PABIR2 CASP2 MBD3 HYLS1 GEN1 CEP15 IL17RB NUP35 TUBB6 KNL1 SAAL1 RBBP7 PSRC1 PRPS2 TACC3 THEM6 CFAP20 SMPD4 CENPN LIG1 MCM5 NUP58 RRP7A TTI1 SGO2 PCGF6 TK1 RAD18 RFC5 NASP DNA2 RAD54B CCNE1 HMGB1 INCENP KIFC1 PRTFDC1 YEATS4 HNRNPAB LSM2 KIF23 MICB CKS1B CENPL EXOSC9 CKAP2 TPRKB WDHD1 RCC1 SUZ12 CLN6 HES4 TXNDC16 NUP62 JUNB CDKN2C CCDC134 AURKB PTBP1 NETO2 NDC80 ESPL1 NR2C2AP WRAP53 RAD51C UBR7 RUMY2 LIN52 GPATCH11 METTL21A NAA40 LSM8 RMI2 RFWD3 DBF4 SAE1 GPN3 NUP160 CBFB PSMG1 TUBA1B NSD2 KIF20B SPAG5 RACGAP1 HCFC1 HMGN2 EED EXOSC2 MANEA POLD1 SLFN13 KITLG PIMREG TOP3A HSPA1A PLK1 TIMELESS H2AZ2 DCP2 QSER1 GLMN NEIL3 COMMD4 EGR1 DEPDC1B CENPA CDK2 BTG3 FOXM1 CHAF1A SPAG1 ASF1B TACC1 TMEM237 DHRS13 CDC25C DHRS11 TFDP1 TAF5 ATAD2 CLSPN HJURP CDKN2D HAT1 NCAPH2 HELLS PAQR4 BTBD6 RGS19 CHAMP1 TTF2 SAC3D1 RCC2 USP1 CHEK1 DNAJB4 SLF2 POLR2D TOE1 NUSAP1 TEDC2 HIRIP3 PGP BARD1 H2AZ1 TYK2 POC1A NEK2 GCHFR TMX1 ZNF367 MYO19 DTYMK ZDHHC12 KNTC1 POLQ PLCXD1 ALDH16A1 CHAF1B POLE2 RAD51 SMC6 CENPU CCDC34 FBXO45 FANCI FANCG HSP90AA1 CCNE2 NUP43 BLM RAD21 HNRNPD NUP54 ECT2 DNMT1 RUSC1 RHEBL1 DUT PIEZO1 NUDT15 MEX3D H1-10 LSM3 TYMS SVIP RPP30 PAICS MCM2 GLCE PDXP RPA1 MREG SUPT16H TPX2 LRWD1 TMEM209 MTFR2 THOP1 TMEM106C FANCD2 PEG10 SAPCD2 MCM7 GALNT12 SCML1 HAUS8 POGLUT3 PAXX PRIM2 MYBL1 EBP RNASEH2B SGO1 SPDL1 ARL6IP6 PI4K2B XRCC3 RIF1 PCNA SACK1D NUP85 MVD C18orf54 COQ2 CDCA2 INTS7 GXYLT1 NSL1 MKI67 PLK4 UPP1 PIGW CLGN KIF18A CAMK2N2 RHNO1 CCDC77 CKS2 GEMIN4 PARPBP RBL1 SMC3 GGH DEPDC1 ISOC1 CHTF18 BRIP1 SLC25A40 HNRNPA2B1 IDI1 CTDSPL2 DIAPH3 BRI3BP LRRC58 CBX5 LMBRD2 CENPE RNASEH2A FGFR4 NCAPG2 PARP2 KIF15 KPNA2 MELK MED30 CENPQ DONSON CIP2A FAR2 SSX2IP DEK HSPA1B STIL CDC25A NUDT8 GNB4 CHORDC1 POLE MRM2 EZH2 MCM8 TUBA1C FANCA MASTL TEX30 CENPW ZDHHC6 VRK1 THAP7 GINS1 ORC1 SENP1 IRF7 RECQL4 SNRNP40 ICMT COPS3 SMCO4 CNRIP1 DDX39A NRGN CENPI TMEM200B SNRPB UBA2

Column: ppat.1007505.s008.xlsx-Sheet1-Name
Genes (645): RPA3 DCLRE1B TMEM209 E2F1 DEPDC1 LIN9 MANEA KIF18A TUBB CEP15 USP1 TAF5L CBX1 PRIM2 TCF19 SPINDOC SKA1 TMPO KIF22 EZH2 NCAPH RACGAP1 ALDH16A1 MCM8 SLC1A4 RAB23 LRWD1 FIGNL1 RFC4 POP7 ARRB2 RIF1 CSRNP1 TAF9B CENPI PARP2 CBFB HMGN2 MND1 NUP35 PIGW EXO1 CLN6 SMC1A CDC7 COPS3 MYO19 MPHOSPH9 SGO2 SNRPB IGFLR1 FAR2 LRRCC1 NSL1 RBL1 E2F8 RPA1 RGS19 CBR3 MIS18BP1 PCNA CCDC134 HNRNPAB PRIM1 UBE2C CFAP20 GMPPB CCDC88A GLMN BRCA1 FAM111B NET1 EED ORC1 DEPDC1B TUBA1B SUV39H2 SKP2 COMMD4 ACAT2 SMC3 RRM2 SCML1 ANLN DVL2 AURKB GPSM2 DSCC1 ERLIN1 NUP107 MCM7 NCAPD3 JUNB SLFN13 INCENP SENP1 RPL39L PKN3 PUSL1 CEP57 MCMBP RAD54B BCL2L12 THOC1 MCM3 CDCA3 RHBDD3 PXMP2 KIF14 RAVER1 TAF5 GSTCD HSP90AA1 ZWINT CDC25A CAMK2N2 TOP2A IDI1 MELK CENPL POLE2 NUP160 HPF1 TOPBP1 RAD18 CDCA2 BTG3 DCPS DCAF15 GCHFR C8orf88 FGFR4 TMEM160 ASF1B PRPS2 SPC25 MBD3 PGP LRR1 PHLDA2 CLGN CCHCR1 FBXO5 MED30 RASEF MEX3D BUB1B HYLS1 POLE3 ABHD10 UBR7 DEK CRABP2 DNMT1 BRIX1 CCNA2 VRK1 SRRT YWHAH RAD51AP1 METTL21A MREG GLCE TMEM237 SNX16 H2AZ2 EXOSC9 HMGN5 PDF NEIL3 SMC6 COQ2 CASP8AP2 HELLS FBXO45 PSMG1 AURKA POC1A NR2C2AP CCDC77 EXOC6 CCNE2 FANCA CSRP2 PRC1 CDC6 SRSF2 DBF4 TPRKB SHCBP1 GMNN TREX1 WDR76 CTSV TRIP13 CENPF SERTAD4 DCK DTL PPIH BUD13 MTFR2 NEMP1 HES4 THEM6 CCP110 IRF7 FIRRM RECQL4 H1-10 NUP58 MRM2 RHEBL1 RMI1 NDC1 WRAP53 PBX3 TRAF2 POLA2 HSPA14 CDKN2D GPAA1 CPAP UNK BLM DHFR PAXX TCOF1 UBE2T RRM1 HMGB1 SIVA1 IPO9 SMC2 CERS6 PLK4 CCDC138 MGME1 PAGR1 SUV39H1 RNF138 DLGAP5 ESPL1 SLBP CDK5RAP2 ALYREF POLE CTDSPL2 SNRNP25 LDLR STIL CEP57L1 DDX39A BARD1 MZT1 IL17RB PSIP1 POLQ BIRC5 SLC2A4RG SLF1 KIFC1 RFWD3 GGCT CENPK TIFA RCC1 TXNDC16 RAD54L SKA3 LMBRD2 GXYLT1 HAUS3 UPP1 CACYBP NEDD1 ICMT SNRNP40 TUBB6 CDKN2C GTSE1 NPAT TACC1 C9orf40 SANBR MAD2L1 THOP1 CSE1L LMNB2 ATAD2 CDT1 UBA2 NUP85 UHRF1 NCAPG BTBD6 MKI67 MCM5 POLR3K GGH CHAMP1 ZDHHC12 NSD2 RAD51C OAS3 GPATCH11 CDCA7 GPD2 RRP7A SAE1 CDC20 WDR53 GEN1 LSM8 HJURP DDIAS TACC3 CENPU CEP85 NCAPH2 HNRNPA2B1 CDK2 SVIP DCP2 NUP205 MCM2 EGR1 AUNIP MYBL2 LRRC45 KNL1 THAP7 FEN1 ASPM NASP RBBP7 SMPD4 DTYMK PABIR2 KIF4A MCM4 HMMR CCNB2 CNRIP1 HIRIP3 INTS7 CKS1B SPDL1 SLC25A19 TYK2 AS3MT C4orf46 TMEM97 GPN3 DONSON HMGB2 LSM2 CENPA RFC2 HAUS1 POLD1 DNA2 SUZ12 ACD CHAF1B NUP62 FANCI NID1 XPO1 RNASEH2A TMEM106C GMPS RPP30 RUMY2 MRE11 NXT1 KIF15 STMN1 ID3 PSRC1 USP37 COCH TPX2 NUP43 PI4K2B CHEK1 CENPO MCM6 REEP4 S100PBP GEMIN4 CENPN RUMY1 SKA2 TIPIN CHAC2 PEG10 CDKN3 NUP155 CCDC85B HAUS8 DHRS11 PSMC3IP RANBP1 NUF2 HSPH1 E2F7 CBX5 IFT25 PRKDC NUDT15 LIG1 ACYP1 H2AZ1 ITGB3BP NCAPD2 TYMS DBR1 POLD3 CDK1 CSF2 FAM111A ARHGAP11A EXOSC8 RCC2 SLC25A10 TUBA1C GALNT12 POLR2D SAC3D1 SPAG1 HNRNPD PMAIP1 KIF11 SLC25A40 DSN1 XRCC2 POLA1 SPC24 HAUS2 RMI2 HPRT1 ESCO2 NUP62CL PKMYT1 TUBG1 PDXP UMPS PARPBP TUBB2A ARHGAP19 ZWILCH HMGXB4 DCLRE1A TOE1 KLHL23 CENPW KNSTRN CHTF18 NUP54 LIN52 MICB RUSC1 TMX1 RNASEH2B RAD51 IQGAP3 TOP3A TK1 AMN1 LMF2 RAD1 TEDC2 NUP188 SNRPD1 DNAJB4 CASP2 DDX11 BRIP1 CENPQ RFC3 PAICS CDC25C RELB NAA40 PPP3R1 MASTL KNTC1 UBE2S CDCA5 PLK1 MYBL1 GJC1 GINS4 CLSPN SASS6 SGO1 EBP KIF20A UNG GINS2 BORA DUT RPA2 KIF23 ANP32E APAF1 UCK1 DOLPP1 TIMELESS SPAG5 CKAP2L SSX2IP PRTFDC1 HSPA1B TTI1 KIF2C CHEK2 KIF20B PCGF6 PCLAF C18orf54 PHGDH CENPM SMC4 GINS1 HSPA1A HCFC1 TMEM200B GDAP1 TFDP1 MSH2 NCAPG2 CENPH PHF19 NICOL1 APOBEC3B SCARA3 POGLUT3 KITLG QSER1 SMCO4 FANCL LRRC58 MVD XRCC3 NUP210 PIMREG GINS3 BUB1 CMC2 CCNE1 KPNA2 BRI3BP CHORDC1 CEP55 NUDT8 PTBP1 FADS1 LIN54 CENPE HAT1 METTL4 LMNB1 TTK H2AX RHNO1 FANCG NEMP2 SUPT16H DYNC2I2 CDCA7L RFC5 NUSAP1 PHTF2 CDCA8 RAD21 ARL6IP6 CKAP2 PLCXD1 ZDHHC6 PRIMPOL CCDC34 MIS18A ABHD3 FANCD2 ISOC1 TEX30 PRR11 ERCC6L LSM3 ZNF367 MAD2L2 CDCA4 FOXM1 GPRIN1 NRM CKS2 YEATS4 PAQR4 SMCHD1 SFR1 MCM10 OIP5 EME1 CDC45 SACK1D ECT2 MNS1 CIP2A CHAF1A TELO2 DIAPH3 SNRPA1 NDC80 NUDT1 PBK SAAL1 TMSB15A CCNB1 TUBGCP3 DGCR8 SAP30 TTF2 NRGN LRP8 PPCDC PIEZO1 DCAF16 PTTG1 TUBB4B NETO2 CCNF WDHD1 SAPCD2 DNAJC9 GNB4 MSH6 ORC6 SLF2 DHRS13 EXOSC2 ARL13B NEK2 TMEM38B
